Paper: PMC7751108
Source: Rummagene, which extracts columns of genes from supplementary tables. Genes are given as human symbols even where the study used another organism, and not in the table's order.

Column: 12859_2020_3846_MOESM6_ESM.csv--Gene
Caption: pipelines until the differential expression data were obtained (see Additional files 3, 4, 5, **6**)  Additional file 6: Table S5. List of genes differentially expressed and relative Fold Changes identify by HISAT2-featureCounts-edgeR pipeline
Genes (423): APOBEC3A_B TMEM191C CDPF1 MAPK8IP2 IGLL1 ALG12 MRTFA DNAL4 SMTN GAS2L1 SMIM45 RTL6 LIMK2 CRYBA4 KDELR3 LZTR1 TTC28 LGALS1 CRELD2 PHETA2 OSBP2 BCR CIMAP1B TTLL12 L3MBTL2 SNAP29 GNB1L KREMEN1 DGCR8 OR11H2 SF3A1 GTSE1 SYCE3 TMEM191B TRMT2A DGCR2 PARVB ACO2 FAM227A PIWIL3 TMEM121B CECR2 SCUBE1 C22orf39 CCDC134 MTMR3 XPNPEP3 AIFM3 CSNK1E ZC3H7B RHBDD3 TOB2 TXN2 ADA2 GSTT1 WNT7B CHCHD10 APOBEC3A PITPNB GRK3 MAPK11 MED15 TPST2 SBF1 ATF4 RASD2 RAC2 USP18 TSPO SMDT1 CABP7 KIAA1671 KCNJ4 PDGFB MAPK1 RBFOX2 ZMAT5 MYH9 TBC1D10A APOBEC3F SAMM50 EP300 KLHDC7B OR11H1 PLXNB2 PLA2G6 P2RX6 XBP1 SERHL2 COMT EMID1 BIK SEC14L2 MLC1 ZNF280B TNRC6B CCDC116 ATP5MGL CHADL GAB4 PARVG EWSR1 HDAC10 MGAT3 LOC391322 TBX1 NCF4 APOL1 IFT27 SREBF2 TXNRD2 DNAJB7 MPPED1 UPK3A RASL10A RRP7A SLC16A8 PACSIN2 RNF215 C22orf42 CSF2RB POTEJ APOL3 TAFA5 MCHR1 LRRC75B NEFH CBX7 TAB1 SLC35E4 SHISA8 CELSR1 SUSD2 ARVCF APOL5 RIMBP3 RAB36 SLC25A1 VPREB1 HPS4 OR11H12 POTEM PNPLA3 THOC5 CRYBB1 HMOX1 POLR3H SULT4A1 CACNA1I YPEL1 ARHGAP8 GGA1 SRRD PRR5 ST13 MRPL40 ACR SMC1B ENTHD1 CRKL RIMBP3C DENND6B MN1 RTL10 UPB1 TCF20 SPECC1L TMPRSS6 LARGE1 SYN3 APOBEC3G SEC14L6 MEI1 CRYBB3 EIF4ENIF1 TCN2 DEPDC5 MICALL1 CARD10 RBX1 ASPHD2 CLDN5 SUN2 CDC45 SLC25A18 CCDC117 EFCAB6 ESS2 RABL2A IGLL5 CDC42EP1 NOL12 PHF5A DUSP18 CENPM IL17REL CBY1 RFPL1 RGL4 DDTL APOL6 SOX10 RFPL2 HIC2 KLHL22 GGT1 UBE2L3 SSTR3 SFI1 PPARA GNAZ TRMU SLC25A17 SH3BP1 ARSA PDXP TEF TANGO2 SCO2 MYO18B HMGXB4 YWHAH MOV10L1 TRIOBP SCARF2 SEPTIN5 PPP6R2 EIF3L SEC14L4 APOL4 DRICH1 BRD1 NFAM1 ZNRF3 HSCB APOL2 DMC1 TRABD PIM3 PRAME SELENOO OSM ANKRD54 PISD CYP2D7 DRG1 SHISAL1 PEX26 POTEF SNU13 SHANK3 NPTXR THAP7 DGCR6L POTEH ADM2 MCAT MFNG MICAL3 PIK3IP1 TOMM22 SLC7A4 GTPBP1 KCTD17 SDF2L1 DESI1 GRAMD4 TFIP11 SIRAL2 APOBEC3H APOBEC3B PI4KA LIF HORMAD2 AP1B1 CHEK2 POLDIP3 APOBEC3C PICK1 ISX GALR3 CYB5R3 TOM1 UQCR10 PPIL2 TYMP NIPSNAP1 RSPH14 CASTOR1 PRODH GCAT TTC38 ADSL DCAF5 C22orf31 SEPTIN3 GSC2 PLA2G3 RPL3 CLTCL1 ZDHHC8 CABIN1 TUBA8 BID PVALB C22orf15 TTLL1 SEC14L3 RANGAP1 SLC5A1 MCM5 RPS19BP1 EIF3D NDUFA6 LGALS2 FOXRED2 NCAPH2 PRR14L CSDC2 TUG1 SGSM3 JOSD1 ZNF70 PPM1F MMP11 SACK1F POTEG BCL2L13 NAGA HIRA KIAA0930 GGT5 ATP6V1E1 IL17RA MIEF1 INPP5J CACNG2 POLR2F CIMIP4 GGTLC2 SMARCB1 WBP2NL SNRPD3 ZNF280A HDHD5 RANBP1 A4GALT DDT UFD1 IL2RB CPT1B MORC2 GRAP2 SGSM1 TOP3B MTFP1 DGCR6 ELFN2 CERK LHFPL7 PNPLA5 GSTT4 RTCB FBXO7 ZBED4 MIOX CCT8L2 SYNGR1 CYTH4 H1-0 XKR3 XRCC6 VPREB3 SLC5A4 PMM1 DERL3 GAL3ST1 DDX17 NF2 SLC2A11 CCDC157 MAFF BAIAP2L2 SEZ6L PANX2 RIBC2 GUCD1 RTN4R C22orf23 TST TBC1D22A ASCC2 RFPL3 FBLN1 LRRC74B BPIFC PKDREJ RABL2B SERPIND1 ATXN10 TIMP3 MAPK12 NUP50 CBX6 ARFGAP3 TMEM184B MB C1QTNF6 PHF21B YDJC TNFRSF13C PATZ1 CRYBB2 MPST RNF185 PES1 LMF2 ADORA2A SELENOM TUBGCP6 ZNF74 APOBEC3D PRR5-ARHGAP8

Column: 12859_2020_3846_MOESM7_ESM.csv--Gene
Caption: until the differential expression data were obtained (see Additional files 3, 4, 5, 6, **7**)  Additional file 7: Table S6. List of genes differentially expressed and relative Fold Changes identify by kallisto-sleuth pipeline
Genes (426): RAB36 ASPHD2 MIOX RFPL2 GRAMD4 ADSL TBC1D10A PNPLA5 PACSIN2 UQCR10 APOBEC3D DDTL NUP50 MCHR1 TOB2 COMT CRYBB3 PES1 SELENOM ADORA2A GNB1L RASSF6 CACNG2 GALR3 TUG1 LRRC75B GTSE1 SGSM1 RASL10A MCAT TRMU DDX17 APOBEC3A NFAM1 GRK3 CHADL DNAJB7 TCN2 CCDC157 SAMM50 DHFR2 SH3BP1 LIF USP18 AP1B1 GP1BB RNF215 ANKRD54 RTL10 SLC7A4 DGCR2 OSBP2 VPREB1 GAL3ST1 SNU13 SULT4A1 SLC5A4 BID MICAL3 NPTXR TOM1 MICALL1 PEX26 OR11H1 CRYBA4 ACO2 SFI1 IFT27 PIK3IP1 PIM3 NAGA SGSM3 C22orf42 MAPK12 TXNRD2 HDAC10 DGCR8 ZC3H7B P2RX6 MLC1 SLC35E4 CYP2D6 KIAA1671 CENPM TNRC6B RNF185 XRCC6 PDGFB SBF1 TEF MEI1 APOL6 SHISA8 CHCHD10 CCDC116 SOX10 POLDIP3 CBY1 EIF3L HDHD5 BAIAP2L2 C22orf15 PISD TOP1 MB YPEL1 BPIFC ENTHD1 TTC38 TRIOBP MAPK1 RBX1 CYTH4 HMGXB4 RFPL3 CCT8L2 TYMP TNFRSF13C UPB1 SIRAL2 TUBGCP6 PLXNB2 TAB1 CHEK2 IL17REL SRRD APOL5 RIMBP3C RTN4R TFIP11 APOBEC3G MCM5 CIMIP4 CRELD2 UPK3A CSNK1E ATP5MGL ENAM SLC5A1 EIF3D MYH9 TMEM131L CECR2 EP300 CDPF1 SEPTIN5 IL17RA GGTLC2 ZDHHC8 POLR3H ARHGAP8 SDF2L1 DEPDC5 PVALB UFD1 SLC2A11 FBXO7 SUN2 TTC28 CLDN5 SHANK3 PRR14L NF2 NIPSNAP1 CACNA1I GRAP2 MORC2 APOBEC3C SACK1F YWHAH TSPO SMC1B HORMAD2 MPPED1 RSPH14 TCF20 RANGAP1 LMF2 KIAA0930 TBC1D22A PHF21B ALG12 MTFP1 NEFH PDXP CASTOR1 FBLN1 PMM1 DGKB CPT1B SREBF2 TPST2 LGALS1 SEC14L2 TTLL1 CHKB PHF5A DUSP18 EIF4ENIF1 PRODH MFNG RANBP1 RHBDD3 RABL2B AIFM3 APOL1 TNFRSF11A NCAPH2 HPS4 VPREB3 MGAT3 CBX6 CRKL CABIN1 GUCD1 NDUFA6 CELSR1 DNAL4 DRG1 RRP7A KLHL22 ATF4 HIC2 MED15 PNPLA3 RAC2 ATP6V1E1 ZMAT5 CSDC2 APOL2 PPP6R2 RGL4 EWSR1 SEC14L6 TRABD GCAT YDJC IGLL5 TBX1 SMTN ATXN10 SNRPD3 TRMT2A SMARCB1 EFCAB6 ARSA PPIL2 CDC45 KCNJ4 ACR WDR31 MRTFA TTLL12 C22orf39 IGLL1 THOC5 MAPK8IP2 TSSK2 CABP7 EMID1 CYB5R3 SNAP29 TXN2 OSM RFPL1 TMEM184B APOBEC3F SEC14L4 LZTR1 HSCB L3MBTL2 CCDC117 GAS2L1 DMC1 TAFA5 SEC14L3 C22orf23 RTL6 SPECC1L SF3A1 MN1 CARD10 AP4S1 PI4KA FAM227A SELENOO ZBED4 DDT LARGE1 POLR2F MFSD1 BIK PARVB NFYC XKR3 TOP3B CIITA PICK1 APOBEC3H ADA2 GGT5 FBXW4 ZNF70 SCUBE1 SMDT1 PRR5 GTPBP1 CCDC188 RBFOX2 SLC25A1 IL2RB JOSD1 DGCR6L RASD2 BRD1 PITPNB DCAF5 MAPK11 H1-0 WNT7B NCF4 CSF2RB TMEM191C FOXRED2 DESI1 UBE2L3 PKDREJ MIEF1 RPS19BP1 SEC14L5 ASCC2 MRPL40 SYNGR1 KREMEN1 CYP2D7 SMIM45 TOMM22 RTCB THAP7 KDELR3 LIMK2 DRICH1 MPST PPM1F ST13 TMPRSS6 SEZ6L CDC42EP1 INPP5J ELFN2 POTEH XBP1 KLHDC7B GGA1 SHISAL1 CERK LRRC74B HMOX1 PRAME TST BCL2L13 ZNF74 PLA2G3 APOL3 SERHL2 ADM2 ARVCF CRYBB2 NOL12 MS4A10 MIF C22orf31 ISX RPL3 TMEM121B SCO2 TUBA8 MAFF PARVG IMMT GSTT2B LGALS2 HIRA DERL3 APOBEC3B DGCR6 BCR PANX2 PHETA2 ZNRF3 GSC2 CBX7 KCTD17 TANGO2 PPARA A4GALT MMP11 SERPIND1 CIMAP1B SYN3 MOV10L1 SLC16A8 C1QTNF6 CCDC134 TIMP3 ESS2 PATZ1 CRYBB1 MYO18B PIWIL3 ARFGAP3 GAB4 PLA2G6 POTEG WBP2NL ZNF280A ZNF444 DENND6B SLC25A17 SEPTIN3 SUSD2 SYCE3 GGT1 SLC25A18 XPNPEP3 MTMR3

Column: 12859_2020_3846_MOESM2_ESM.csv--Gene
Caption: belonging to two different groups and with three replicates per group (see Additional file **2**)  Additional file 2: Table S1. List of genes differentially expressed and relative Fold Changes for the two groups in the original data
Genes (423): LIMK2 ASPHD2 USP18 PATZ1 RASL10A AP1B1 SCARF2 MN1 HDAC10 PRODH TRMT2A PPP6R2 FOXRED2 TNFRSF13C ZNF280A MLC1 ARSA TUG1 EIF4ENIF1 SLC25A18 ARHGAP8 LHFPL7 PRR14L ADM2 XPNPEP3 PPIL2 PRR5-ARHGAP8 APOBEC3F RASD2 APOL4 NAGA CENPM BID RAB36 NUP50 SPECC1L RTN4R APOBEC3H DGCR2 SMDT1 LIF SMC1B GNB1L CRYBA4 HORMAD2 CERK SFI1 TMPRSS6 TTLL12 XRCC6 ZNRF3 BRD1 MCHR1 RBX1 YWHAH H1-0 SELENOM C1QTNF6 TRABD CCDC116 YDJC GAS2L1 NCAPH2 PIK3IP1 CACNA1I TBC1D22A PHF5A ENTHD1 MTMR3 C22orf23 P2RX6 SNRPD3 APOL2 ZNF74 SYNGR1 CCDC134 DEPDC5 PLA2G3 INPP5J SEPTIN5 TYMP CABIN1 LGALS1 TTC38 C22orf39 TMEM184B GAB4 TRMU BIK ISX MAPK8IP2 RABL2B TIMP3 CYP2D7 PI4KA GCAT NPTXR CDC42EP1 NFAM1 HDHD5 UPK3A RANGAP1 NOL12 GTSE1 ESS2 ELFN2 PKDREJ SLC5A4 MPST PPARA DDTL PVALB DGCR6 SLC2A11 ZC3H7B RRP7A KCNJ4 LMF2 THAP7 CPT1B TTLL1 PNPLA3 MMP11 NEFH SEC14L6 CHADL CSF2RB PES1 GP1BB BPIFC L3MBTL2 TST TUBGCP6 GTPBP1 GGA1 KIAA0930 SELENOO DDX17 MTFP1 ATP5MGL CECR2 APOBEC3G BCL2L13 TCF20 DERL3 ANKRD54 SMARCB1 TOB2 TOP3B CCT8L2 RAC2 RIMBP3B GALR3 PARVB FAM227A EP300 APOBEC3C SACK1F EMID1 GRK3 PEX26 POLDIP3 APOL5 KLHL22 VPREB3 CHCHD10 MORC2 OSM TEF RBFOX2 LARGE1 CLTCL1 CRELD2 GGT5 ALG12 APOL3 CSNK1E MCAT MGAT3 SEC14L2 KIAA1671 CHKB CIMIP4 CELSR1 UQCR10 RFPL2 POTEH RIMBP3 HPS4 TAB1 SLC25A1 SGSM1 HMGXB4 CYTH4 TNRC6B TAFA5 APOL1 ZDHHC8 MYH9 ADA2 MB TXNRD2 KCTD17 NF2 SNU13 RTCB SSTR3 POLR2F MICAL3 GSC2 CYP2D6 HIRA CCDC157 CRKL MIEF1 SHISA8 SHISAL1 PLA2G6 RPL3 GSTT2B SLC16A8 CBX7 TMEM191B KLHDC7B TTC28 HSCB MIF PARVG DGCR8 DESI1 CARD10 SULT4A1 EFCAB6 UFD1 LGALS2 CDPF1 TSSK2 POLR3H RGL4 GSTT4 DDT MRTFA RFPL3 THOC5 SEPTIN3 OR11H1 MICALL1 SLC7A4 MCM5 KREMEN1 CCDC117 CDC45 NIPSNAP1 TBC1D10A ACR IFT27 COMT CLDN5 ZNF280B PPM1F ATF4 SYCE3 BAIAP2L2 DGCR6L MFNG TXN2 RSPH14 PHETA2 ST13 MOV10L1 RTL10 PMM1 MED15 LZTR1 WBP2NL PLXNB2 APOBEC3A SRRD ATXN10 PNPLA5 RIBC2 CABP7 PISD PDXP RPS19BP1 UPB1 CIMAP1B IL17REL SMTN RIMBP3C AIFM3 TRIOBP XKR3 TFIP11 ATP6V1E1 GRAMD4 MAPK12 UBE2L3 MYO18B DRG1 SGSM3 SH3BP1 C22orf15 TOM1 ARVCF HIC2 SREBF2 MAPK1 EWSR1 SOX10 SLC5A1 RHBDD3 TMEM191C C22orf31 CASTOR1 GGTLC2 GUCD1 PACSIN2 IL2RB ZNF70 PIM3 TMEM121B TANGO2 MEI1 PIWIL3 LOC391322 NDUFA6 PITPNB RNF185 APOBEC3B VPREB1 DMC1 MAPK11 SLC25A17 ASCC2 WNT7B EIF3L SCO2 FBXO7 FBLN1 RNF215 PANX2 CHEK2 SF3A1 TCN2 LRRC75B CBX6 CACNG2 SUN2 RANBP1 IL17RA CRYBB1 SHANK3 MRPL40 SAMM50 SDF2L1 PHF21B SBF1 TUBA8 SUSD2 GGT1 NCF4 MAFF DNAL4 SIRAL2 YPEL1 ZMAT5 CSDC2 CRYBB2 RFPL1 SLC35E4 XBP1 A4GALT TPST2 CYB5R3 DCAF5 SEC14L3 DENND6B GSTT1 APOBEC3A_B PDGFB DRICH1 HMOX1 SEZ6L SNAP29 ZBED4 MIOX OSBP2 PRR5 GAL3ST1 APOL6 ADSL GSTT2 DUSP18 GNAZ PRAME SCUBE1 ACO2 TBX1 CRYBB3 ADORA2A IGLL1 MPPED1 KDELR3 GRAP2 SERPIND1 RTL6 IGLL5 EIF3D APOBEC3D JOSD1 TOMM22 SMIM45 BCR PICK1 C22orf42 CBY1 SEC14L4 ARFGAP3 SYN3 SERHL2 TSPO DNAJB7

Column: 12859_2020_3846_MOESM9_ESM.csv--Unnamed_0; 12859_2020_3846_MOESM9_ESM.csv--Gene
Caption: differential expression data were obtained (see Additional files 3, 4, 5, 6, 7, 8, **9**)  Additional file 9: Table S8. List of genes differentially expressed and relative Fold Changes identify by STAR-featureCounts-DESeq2 pipeline
Genes (422): A4GALT TST GGTLC2 TAFA5 SCO2 SEPTIN3 TTC28 MAFF LGALS2 PRR5-ARHGAP8 MAPK11 EIF4ENIF1 LRRC74B BCL2L13 MOV10L1 ZNF70 BIK CYTH4 CHCHD10 TBC1D22A FAM227A DERL3 GNB1L SLC25A17 DENND6B ARVCF ARHGAP8 NDUFA6 PRAME SH3BP1 CRYBB2 PPP6R2 NPTXR MICAL3 MTMR3 RFPL1 PATZ1 ARFGAP3 CSNK1E ASCC2 EFCAB6 CRYBB1 RHBDD3 DNAJB7 THAP7 RASL10A CCDC157 CCDC116 SLC5A4 ATP5MGL MPST CCDC134 UPB1 SEC14L2 DRG1 HMOX1 PISD ELFN2 SSTR3 GTSE1 C22orf23 SMIM45 YDJC TOM1 CHADL HIRA SACK1F KIAA0930 HDAC10 CRKL SERHL2 DESI1 TFIP11 ADSL SMTN RIBC2 PIM3 CABP7 GSTT4 APOL6 SYN3 APOBEC3H TXN2 FOXRED2 SLC25A18 PHF21B LIF APOL2 TOP3B PITPNB ZNF280A GGT1 CSF2RB ENTHD1 DCAF5 SYNGR1 TMEM191C GALR3 YWHAH APOBEC3A PIK3IP1 MYH9 CECR2 CBX7 TRABD JOSD1 SCARF2 PLA2G6 SEC14L6 ZDHHC8 UPK3A SHANK3 CBY1 SCUBE1 PI4KA SEC14L3 ZNF280B LMF2 PPIL2 THOC5 TANGO2 IGLL5 SF3A1 ATF4 RFPL2 POTEG P2RX6 MPPED1 APOBEC3C TUG1 C22orf15 GCAT PDXP BCR BID SUSD2 SIRAL2 APOL4 TYMP NEFH MAPK1 NCF4 SRRD SLC16A8 SHISA8 SNAP29 GRAP2 AIFM3 ADA2 APOBEC3B RTL10 ZNRF3 KCTD17 GUCD1 CSDC2 SEZ6L CYB5R3 CLTCL1 HSCB PRODH CARD10 HDHD5 LHFPL7 TOMM22 NF2 CASTOR1 LIMK2 TAB1 XRCC6 DRICH1 XPNPEP3 GRK3 MCAT IL17REL UFD1 ARSA ACO2 PRR5 SMC1B MB PICK1 TIMP3 PNPLA3 C22orf39 APOBEC3G TRMT2A MMP11 HPS4 GAL3ST1 DGCR6 TCF20 TCN2 SYCE3 SAMM50 PIWIL3 SLC2A11 ZBED4 IFT27 DMC1 CACNG2 GGTLC1 CDPF1 RAB36 EIF3D LARGE1 HORMAD2 YPEL1 CABIN1 SLC7A4 POTEM SNRPD3 GRAMD4 MYO18B TOB2 TUBGCP6 TRIOBP RSPH14 ZC3H7B ISX TBC1D10A FBXO7 BAIAP2L2 TPST2 WBP2NL PMM1 RIMBP3C APOBEC3A_B MORC2 ADM2 RABL2A HMGXB4 MTFP1 APOL5 TMEM121B NFAM1 AP1B1 PACSIN2 PANX2 DGCR6L RGL4 SREBF2 SELENOO TRMU BPIFC DDTL BRD1 CCDC117 SULT4A1 RTL6 CHEK2 SELENOM POLR2F FBLN1 TMPRSS6 KDELR3 PHETA2 MICALL1 APOBEC3F USP18 C22orf42 MGAT3 RBFOX2 MED15 CDC45 SEPTIN5 SGSM3 INPP5J RAC2 PRR14L CYP2D7 SBF1 IL17RA MIEF1 DEPDC5 CELSR1 WNT7B MRPL40 APOL3 EIF3L PARVB MN1 PTK6 RASD2 NOL12 MAPK8IP2 PEX26 TMEM191B TMEM184B C1QTNF6 PLA2G3 ASPHD2 SLC35E4 NUP50 RABL2B NCAPH2 XKR3 OSM LOC391322 PNPLA5 HIC2 EMID1 ZNF74 SUN2 LRRC75B CERK MCHR1 GNAZ CPT1B GSTT1 OR11H2 TEF PPM1F MEI1 PVALB RANBP1 RPS19BP1 NAGA KREMEN1 KIAA1671 GAS2L1 SDF2L1 MCM5 CIMAP1B ALG12 VPREB3 MIOX APOBEC3D SOX10 CACNA1I DGCR8 PHF5A RNF185 PPARA ACR CDC42EP1 POTEH RIMBP3 DGCR2 TTLL1 IL2RB IGLL1 CRYBA4 PLXNB2 DUSP18 ADORA2A TNFRSF13C RPL3 GGT5 ATXN10 RRP7A ST13 CRELD2 CCT8L2 RANGAP1 SLC25A1 KLHDC7B TXNRD2 SHISAL1 EP300 DDX17 RTN4R OR11H1 TNRC6B H1-0 EWSR1 CENPM CIMIP4 RTCB SPECC1L LGALS1 DDT PDGFB UQCR10 MFNG SEC14L4 KCNJ4 C22orf31 CRYBB3 TTLL12 POLDIP3 MAPK12 TTC38 TSPO LZTR1 TBX1 CBX6 CLDN5 SMDT1 XBP1 NIPSNAP1 OSBP2 RNF215 GAB4 SGSM1 SERPIND1 L3MBTL2 RFPL3 VPREB1 PARVG MLC1 ZMAT5 POLR3H SNU13 PES1 COMT RBX1 GGA1 UBE2L3 DNAL4 MRTFA SMARCB1 ESS2 SFI1 SLC5A1 TUBA8 KLHL22 ATP6V1E1 APOL1 GSC2 GTPBP1 PKDREJ ANKRD54

Column: 12859_2020_3846_MOESM10_ESM.csv--Gene
Caption: expression data were obtained (see Additional files 3, 4, 5, 6, 7, 8, 9, **10**)  Additional file 10: Table S9. List of genes differentially expressed and relative Fold Changes identify by STAR-Cufflinks-cummeRbund pipeline
Genes (413): MPPED1 GRAMD4 CLDN5 CELSR1 CHCHD10 ZNF280B CCDC134 HIRA SMARCB1 ARVCF MAPK1 KIAA0930 SLC5A4 TPST2 GUCD1 MIEF1 EMID1 GAL3ST1 FBLN1 PNPLA5 SCO2 PACSIN2 P2RX6 CIMAP1B TXN2 GALR3 PIWIL3 CBX7 HMOX1 RFPL3 PHETA2 HDAC10 MAPK8IP2 IGLL5 MYH9 APOBEC3D MICALL1 ARFGAP3 CSNK1E TNFRSF13C EFCAB6 CSDC2 XKR3 DMC1 YWHAH TUBGCP6 CHEK2 CYB5R3 MRTFA PPP6R2 C22orf39 CBX6 MLC1 BRD1 RTN4R RABL2A GGT5 SLC5A1 TANGO2 PICK1 MICAL3 LARGE1 PLXNB2 USP18 GSTT1 SHISA8 APOL6 NDUFA6 CCDC157 PDXP ZBED4 PVALB TST TIMP3 OR11H1 MPST GAB4 MTMR3 XPNPEP3 LGALS2 TCN2 PNPLA3 THOC5 PARVB APOBEC3A RAC2 NPTXR YPEL1 BAIAP2L2 TBX1 SIRAL2 SBF1 TXNRD2 HORMAD2 CARD10 CRYBB3 TRMU GSTT2 SAMM50 DENND6B DGCR6 GCAT SFI1 ACR APOL2 TMEM184B BID RAB36 ATXN10 SLC25A17 SEZ6L C22orf42 CYTH4 SOX10 TRIOBP CYP2D7 EIF3L CRYBB1 ARSA GGA1 IL2RB MRPL40 CCDC116 RBX1 COMT NIPSNAP1 FAM227A TBC1D10A TMEM121B GGT1 IFT27 PITPNB KREMEN1 RASD2 SERPIND1 ESS2 KDELR3 DRICH1 SRRD HIC2 RFPL2 ALG12 SH3BP1 LOC391322 LIMK2 SF3A1 GSTT4 SDF2L1 SCARF2 SMTN MTFP1 OSBP2 SELENOM CECR2 SGSM1 SULT4A1 SMC1B PARVG THAP7 SYN3 APOBEC3C MCM5 SSTR3 POLR3H TSPO RIMBP3C PI4KA ZDHHC8 SUSD2 UQCR10 NCF4 MORC2 TTC38 GP1BB DNAJB7 GSC2 EIF4ENIF1 DGCR8 SEC14L4 PKDREJ TOMM22 RABL2B GGTLC2 UFD1 ATF4 MCHR1 CBY1 MN1 SEC14L3 RIBC2 PLA2G3 AP1B1 TOB2 C22orf31 TMEM191B NCAPH2 CACNG2 MGAT3 APOL3 RRP7A SLC25A18 CDC45 SNU13 EP300 MOV10L1 PPARA EWSR1 GRAP2 ZMAT5 ST13 KCTD17 NOL12 SELENOO SYCE3 IL17RA MCAT GTPBP1 PIM3 LMF2 APOBEC3H ATP5MGL H1-0 SEC14L2 ADSL NUP50 LHFPL7 HMGXB4 RFPL1 CERK CENPM RANBP1 RASL10A RNF215 NEFH TTLL1 A4GALT KLHDC7B APOL5 DEPDC5 PEX26 MED15 CLTCL1 ADM2 SACK1F SLC16A8 MFNG SGSM3 DESI1 SERHL2 TNRC6B LRRC74B CACNA1I C1QTNF6 ASPHD2 SLC7A4 DNAL4 RPS19BP1 PATZ1 UPK3A SREBF2 TBC1D22A PHF5A GTSE1 DUSP18 CRYBA4 APOL1 UBE2L3 SYNGR1 BCL2L13 RTL6 POTEG XBP1 RGL4 APOBEC3F PPIL2 MAPK11 HPS4 TRABD APOBEC3G NFAM1 TEF TRMT2A ZNF74 RIMBP3 LGALS1 LIF BPIFC OSM WNT7B SNAP29 MAFF YDJC CSF2RB ADA2 C22orf23 SCUBE1 C22orf15 GSTT2B ATP6V1E1 SMIM45 TOP3B LRRC75B DERL3 SLC2A11 BCR SUN2 LZTR1 MEI1 TCF20 KLHL22 FBXO7 PRR14L HSCB CIMIP4 CDC42EP1 DDTL MIF ARHGAP8 TAFA5 DGCR6L UPB1 ADORA2A TTC28 MIOX AIFM3 PANX2 MMP11 DDX17 L3MBTL2 IGLL1 FOXRED2 RPL3 INPP5J PHF21B JOSD1 DDT RBFOX2 CYP2D6 ACO2 ZC3H7B HDHD5 CHKB DCAF5 KCNJ4 ZNF70 CCDC117 BIK CHADL GNAZ NF2 MYO18B TUG1 ZNF280A EIF3D CRELD2 ELFN2 PDGFB XRCC6 GRK3 KIAA1671 SMDT1 PRODH CABP7 SLC35E4 ZNRF3 MB GAS2L1 CASTOR1 PPM1F RNF185 TMEM191C IL17REL VPREB3 CDPF1 SLC25A1 SEC14L6 TSSK2 CCT8L2 PES1 RTL10 TOM1 CRKL CRYBB2 APOL4 TUBA8 ANKRD54 ENTHD1 SEPTIN3 DRG1 PMM1 TTLL12 ISX PLA2G6 MAPK12 SHISAL1 POLR2F TFIP11 ASCC2 RHBDD3 TMPRSS6 SHANK3 SNRPD3 WBP2NL PRAME VPREB1 NAGA POLDIP3 RANGAP1 POTEH RTCB RSPH14 CABIN1 PIK3IP1

Column: 12859_2020_3846_MOESM8_ESM.csv--Unnamed_0; 12859_2020_3846_MOESM8_ESM.csv--Gene
Caption: used also in silico RNA-Seq data. We have resorted to the R package polyester [**8**]  Additional file 8: Table S7. List of genes differentially expressed and relative Fold Changes identify by STAR-featureCounts-edgeR pipeline
Genes (419): MED15 SCUBE1 SLC25A17 SIRAL2 RANBP1 GGT1 A4GALT SCO2 NUP50 CRYBB1 APOL5 TNFRSF13C MYH9 CERK L3MBTL2 RPS19BP1 SLC5A1 CRYBB2 ADM2 TMEM184B CBX6 MAPK11 MIEF1 LZTR1 PPP6R2 SPECC1L SNAP29 TUBA8 RBX1 SYCE3 CRKL RIMBP3 RNF185 PHF5A SLC25A18 GRK3 PPM1F KLHDC7B RABL2B RFPL1 LARGE1 ZMAT5 TEF ST13 HMOX1 CLDN5 GGA1 NDUFA6 NCAPH2 RASD2 RSPH14 VPREB3 TST XRCC6 MLC1 BAIAP2L2 BPIFC APOBEC3F C22orf31 POTEG CYTH4 SMARCB1 CACNA1I TMEM191B THAP7 ZNRF3 RFPL3 CHEK2 DESI1 RRP7A DDX17 TOM1 PHF21B SBF1 MGAT3 YWHAH PHETA2 SHISAL1 MB APOL4 GAS2L1 LGALS1 CLTCL1 RAB36 PNPLA3 SAMM50 TBC1D10A APOBEC3D THOC5 PRAME RTL10 HSCB PLA2G3 BID KCNJ4 SNRPD3 DERL3 SYN3 EMID1 GGTLC2 WNT7B SUN2 BIK TCN2 CDC45 DRICH1 RHBDD3 ACR ZBED4 TAFA5 CCDC134 ZNF70 GALR3 NOL12 KCTD17 GAB4 SEC14L6 DDT C22orf42 TTC38 GAL3ST1 RTN4R CBX7 AP1B1 TIMP3 NAGA SEC14L4 TRIOBP LOC391322 VPREB1 DGCR6 SEZ6L SGSM1 AIFM3 GRAMD4 NFAM1 SMIM45 CIMAP1B CIMIP4 SULT4A1 PLA2G6 GCAT MYO18B MAPK1 CBY1 TOP3B MCAT RFPL2 ARSA SHISA8 DGCR2 SCARF2 PMM1 TTLL1 P2RX6 PATZ1 CARD10 APOL6 CYP2D7 ZDHHC8 TMPRSS6 HPS4 ADORA2A EIF4ENIF1 MCM5 APOL1 YDJC CELSR1 APOL3 PITPNB ELFN2 PANX2 TNRC6B KREMEN1 GNB1L RTL6 TANGO2 UPB1 DDTL RGL4 PVALB MICAL3 IGLL1 EWSR1 INPP5J GUCD1 RAC2 TTC28 DNAL4 ESS2 PEX26 OSM APOBEC3A_B TBC1D22A ZNF280B LRRC75B SUSD2 C22orf39 PRR14L CECR2 MORC2 HORMAD2 SMDT1 MEI1 TRABD LIMK2 CENPM CHADL CASTOR1 MN1 RBFOX2 CSF2RB KDELR3 TBX1 CPT1B NIPSNAP1 HDHD5 TUG1 IL17REL PPIL2 SLC5A4 CRELD2 PARVG ADA2 MTMR3 TRMT2A ANKRD54 TXN2 SLC7A4 PKDREJ KIAA1671 PES1 MAPK12 TCF20 MAFF POLR3H FBXO7 SEPTIN5 ZC3H7B GSTT4 SYNGR1 SMC1B TRMU GRAP2 EIF3D CYB5R3 ATXN10 IGLL5 CABIN1 ASPHD2 PRODH SH3BP1 ZNF74 GTPBP1 UBE2L3 XPNPEP3 SLC35E4 CDPF1 C22orf15 TUBGCP6 USP18 MFNG SERHL2 PIK3IP1 NPTXR DRG1 MAPK8IP2 PPARA PICK1 MTFP1 CHCHD10 CCDC117 CDC42EP1 SEC14L3 XBP1 ATP6V1E1 HMGXB4 LIF CRYBA4 KLHL22 ALG12 BRD1 ENTHD1 TOMM22 DUSP18 PDXP ISX SLC25A1 ARFGAP3 UFD1 OSBP2 ATP5MGL CCDC157 UQCR10 APOBEC3G OR11H1 PRR5-ARHGAP8 WBP2NL POTEH LHFPL7 RNF215 PNPLA5 PIM3 TTLL12 HIC2 CCT8L2 MICALL1 UPK3A MMP11 IFT27 RANGAP1 FBLN1 TXNRD2 IL17RA MOV10L1 POLDIP3 SREBF2 MRPL40 GTSE1 ZNF280A HIRA SACK1F NEFH PRR5 MPPED1 SDF2L1 CSDC2 APOL2 SHANK3 GGT5 DNAJB7 APOBEC3A SERPIND1 DENND6B RIBC2 ASCC2 DEPDC5 TYMP PLXNB2 EIF3L RPL3 NF2 RASL10A RABL2A SF3A1 GSTT1 LRRC74B ADSL TFIP11 DCAF5 ARVCF KIAA0930 BCL2L13 FAM227A LGALS2 SEC14L2 EP300 LMF2 APOBEC3H CRYBB3 PACSIN2 C22orf23 PDGFB CACNG2 IL2RB SOX10 PARVB SNU13 DGCR6L COMT DGCR8 SELENOM CABP7 XKR3 TPST2 POLR2F GSC2 EFCAB6 SSTR3 ACO2 POTEM SFI1 ATF4 SGSM3 CCDC116 GNAZ HDAC10 APOBEC3C SLC16A8 MCHR1 TOB2 GGTLC1 PISD APOBEC3B MRTFA TAB1 MIOX NCF4 SMTN RTCB SEPTIN3 H1-0 PI4KA TSPO BCR SLC2A11 C1QTNF6 MPST TMEM191C SRRD PIWIL3 YPEL1 SELENOO FOXRED2 ARHGAP8 DMC1 CSNK1E TMEM121B JOSD1

Column: 12859_2020_3846_MOESM4_ESM.csv--Gene
Caption: the eight pipelines until the differential expression data were obtained (see Additional files 3, **4**)  Additional file 4: Table S3. List of genes differentially expressed and relative Fold Changes identify by TopHat2-Cufflinks-cummeRbund pipeline
Genes (411): KCNJ4 RTL6 CYP2D7 ZBED4 SNRPD3 HORMAD2 CACNG2 DEPDC5 NDUFA6 SMTN GGA1 EIF3L ESS2 RIMBP3 FOXRED2 PRODH VPREB1 FBXO7 LOC391322 HDAC10 ZNF74 SEC14L6 HPS4 CYTH4 MGAT3 UPK3A GTPBP1 FBLN1 SCO2 TOB2 CRYBA4 ADORA2A APOL6 SLC2A11 SEZ6L TEF GNAZ BAIAP2L2 ATXN10 RNF215 CYB5R3 PITPNB OSBP2 DGCR6 PHF5A SFI1 SEPTIN3 CABP7 GSTT2 KIAA1671 CCDC117 APOBEC3G H1-0 MIOX DDX17 APOL5 SNAP29 WBP2NL SLC25A17 SDF2L1 RANBP1 IGLL1 RRP7A ARSA RSPH14 SRRD PDXP USP18 MAPK8IP2 MN1 SREBF2 CHCHD10 LMF2 DERL3 NAGA CDC42EP1 SMDT1 APOBEC3H PI4KA GSTT2B GSC2 RBX1 MLC1 SERPIND1 SLC25A1 TFIP11 SYCE3 PLA2G6 IGLL5 PHETA2 EWSR1 ATP6V1E1 TTLL12 KLHL22 CIMAP1B XKR3 RPS19BP1 NPTXR NCF4 BID SF3A1 CCT8L2 DDTL NOL12 XRCC6 C22orf42 POLDIP3 BCL2L13 VPREB3 C22orf39 GAB4 SELENOO PPP6R2 HDHD5 KIAA0930 SUSD2 GALR3 MCM5 NEFH CBX6 SYN3 DDT CABIN1 CYP2D6 UQCR10 YPEL1 BPIFC TBX1 YDJC HIRA CECR2 RABL2B EMID1 TIMP3 P2RX6 NUP50 CRYBB2 DRICH1 LARGE1 MYH9 APOBEC3F YWHAH HIC2 MIF GSTT1 SNU13 C22orf23 TMPRSS6 PACSIN2 RAC2 CRELD2 LGALS2 DRG1 KCTD17 SUN2 TCF20 MAFF RHBDD3 INPP5J GRAMD4 XBP1 MAPK12 PARVB IL17REL RFPL3 SAMM50 TCN2 MEI1 MICAL3 ENTHD1 HMGXB4 CDPF1 GAL3ST1 PMM1 CHEK2 SLC7A4 ADA2 DESI1 HMOX1 CBY1 CCDC157 TTC38 PPIL2 RASD2 PPARA GAS2L1 TTLL1 GP1BB ISX TNFRSF13C CRYBB3 ADSL SULT4A1 PLXNB2 GSTT4 DNAL4 C22orf31 BCR ALG12 RAB36 TMEM191B SIRAL2 C22orf15 SGSM1 CDC45 TOMM22 CLTCL1 SBF1 ARVCF RPL3 COMT ZNF70 SEC14L4 SMARCB1 APOBEC3D ACO2 PES1 MAPK1 MOV10L1 TMEM121B CACNA1I MPST GCAT SHISA8 ANKRD54 PNPLA5 APOL4 CBX7 PLA2G3 ATP5MGL PIWIL3 MMP11 TMEM184B SEC14L2 SLC5A4 SELENOM DUSP18 EFCAB6 RBFOX2 LHFPL7 PNPLA3 PKDREJ AIFM3 SLC35E4 CARD10 LRRC75B KLHDC7B TOP3B CSF2RB KDELR3 TXNRD2 TUBGCP6 MRPL40 SERHL2 MCAT RIMBP3C RIBC2 ZNRF3 TRMU TUBA8 GUCD1 CRYBB1 PRAME RGL4 POTEH EP300 APOL1 APOBEC3A NCAPH2 RANGAP1 ASPHD2 GRAP2 THOC5 L3MBTL2 MYO18B GGT1 MAPK11 MED15 TXN2 PARVG ASCC2 ZC3H7B ELFN2 SGSM3 UBE2L3 NIPSNAP1 LIF DMC1 CCDC134 TOM1 TNRC6B CASTOR1 POLR3H TSSK2 SEC14L3 DGCR6L TUG1 EIF3D CSDC2 LRRC74B EIF4ENIF1 TTC28 APOL2 ADM2 LZTR1 TRMT2A MTMR3 SOX10 DENND6B PIM3 MFNG TPST2 RFPL2 MIEF1 ARHGAP8 MORC2 UPB1 CERK ZMAT5 SLC16A8 IFT27 PANX2 RTL10 CELSR1 THAP7 TRABD CHKB APOL3 MICALL1 A4GALT PICK1 RTN4R CENPM SCUBE1 PRR14L DCAF5 TST SACK1F SLC25A18 PPM1F CRKL ACR RASL10A PHF21B FAM227A POLR2F BRD1 SLC5A1 GRK3 HSCB TMEM191C SYNGR1 JOSD1 IL2RB LIMK2 MCHR1 DGCR8 BIK WNT7B TSPO ZDHHC8 GTSE1 RNF185 CIMIP4 PVALB OR11H1 SHISAL1 TBC1D10A UFD1 ZNF280A CHADL PATZ1 SMIM45 SH3BP1 PEX26 SSTR3 APOBEC3C XPNPEP3 DNAJB7 GGT5 MRTFA TAFA5 TBC1D22A SCARF2 RFPL1 TRIOBP OSM TANGO2 PDGFB MB CSNK1E AP1B1 LGALS1 KREMEN1 ST13 PIK3IP1 CCDC116 RTCB IL17RA SMC1B SHANK3 ARFGAP3 NF2 C1QTNF6 CLDN5 NFAM1 MTFP1 ZNF280B ATF4 MPPED1 GGTLC2

Column: 12859_2020_3846_MOESM3_ESM.csv--Gene
Caption: through the eight pipelines until the differential expression data were obtained (see Additional files **3**)  Additional file 3: Table S2. List of genes differentially expressed and relative Fold Changes identify by HISAT2-StringTie-Ballgown pipeline
Genes (430): RFPL1 TOMM22 LZTR1 CRELD2 KIAA0930 RFPL2 PHETA2 TXNRD2 SHANK3 GSTT2 MPST TRMT2A C22orf39 ENTHD1 NAGA FOXRED2 GAS2L1 CYP2D6 CRYBA4 WNT7B BPIFC XKR3 NOL12 APOL3 HMOX1 SLC5A1 BCR PHF21B APOBEC3B SHISA8 DEPDC5 ATP6V1E1 RFPL3 CDC42EP1 UBE2L3 LOC391322 MTFP1 DERL3 SNRPD3 MCM5 POTEM DGCR6 CIMAP1B CRKL WBP2NL SEPTIN5 RPL3 TMEM184B NEFH DESI1 MIOX POTEG TOP3B SLC25A17 KDELR3 ZDHHC8 PITPNB RNF185 CPT1B DRICH1 APOL4 SMIM45 PIK3IP1 ZNF280B ST13 TMPRSS6 TNFRSF13C CYP2D7 EIF3D KIAA1671 APOL1 CABP7 PATZ1 SMC1B OR11H12 P2RX6 APOL6 SGSM1 SCO2 ADA2 EMID1 PPM1F RANBP1 NDUFA6 PMM1 MFNG APOBEC3F PI4KA PNPLA3 PRAME LARGE1 CYB5R3 TEF CHADL MTMR3 RHBDD3 CDPF1 PRR14L KLHL22 PIWIL3 SGSM3 BRD1 A4GALT PLXNB2 TUBGCP6 SCARF2 APOBEC3C FBLN1 ACR RIBC2 CCDC117 ZNRF3 SF3A1 CENPM TSSK2 RASD2 TCF20 CACNG2 MIF PARVB PICK1 RGL4 BID TFIP11 GGTLC2 CRYBB3 MICALL1 IL17RA APOL5 RABL2A KCTD17 ARVCF DRG1 PPIL2 SNAP29 GNB1L LRRC74B PVALB LRRC75B NUP50 SDF2L1 SBF1 GSTT4 DDX17 POLR3H GSTT1 TMEM121B CSNK1E CABIN1 TUBA8 C22orf31 THOC5 GTPBP1 MAFF TBX1 TRMU MMP11 UPB1 SUSD2 RTL6 TMEM191B TSPO XRCC6 ADORA2A SYCE3 ANKRD54 TOB2 LMF2 TAFA5 COMT GTSE1 TAB1 SLC2A11 ZC3H7B DENND6B LGALS1 SMTN DDTL CSDC2 INPP5J MRPL40 MAPK8IP2 ESS2 HIRA ADM2 L3MBTL2 UQCR10 PLA2G6 TST CRYBB1 ZNF280A EFCAB6 RRP7A LIF YPEL1 DDT MICAL3 TNRC6B XPNPEP3 HDAC10 SNU13 SOX10 ZNF70 BAIAP2L2 RASL10A SACK1F RNF215 SELENOM DNAJB7 TBC1D10A PPP6R2 RBFOX2 DGCR6L TXN2 ZNF74 TBC1D22A ARHGAP8 SLC35E4 TYMP KLHDC7B HPS4 AP1B1 MCHR1 PHF5A GSTT2B PES1 RPS19BP1 GUCD1 SLC25A1 PRR5 GCAT RANGAP1 GAB4 LIMK2 MRTFA POLR2F RTCB MPPED1 SEZ6L CHKB ALG12 OR11H1 TIMP3 PLA2G3 GRK3 GRAP2 KREMEN1 SHISAL1 JOSD1 PKDREJ TUG1 GGT5 RTL10 FAM227A DUSP18 SEC14L6 SERHL2 PISD POTEH C22orf15 BIK DMC1 RAC2 SEPTIN3 DCAF5 ARSA RBX1 TPTEP2-CSNK1E THAP7 MORC2 ADSL SIRAL2 PPARA SYN3 MIEF1 SH3BP1 HMGXB4 CELSR1 NPTXR PARVG RIMBP3C SRRD SFI1 ATF4 APOBEC3A TTC38 ZMAT5 MN1 DGCR8 POLDIP3 NFAM1 CYTH4 NF2 SMARCB1 PDXP PRR5-ARHGAP8 SMDT1 APOL2 CBX7 CACNA1I VPREB3 LGALS2 MED15 GSC2 DNAL4 MYH9 VPREB1 HIC2 MAPK11 SAMM50 RIMBP3B TMEM191C CCDC116 ACO2 CHEK2 ISX APOBEC3H OSBP2 TTLL1 SLC25A18 SERPIND1 EIF3L CARD10 ASPHD2 XBP1 GAL3ST1 UPK3A SEC14L3 SLC7A4 ASCC2 NCF4 SEC14L4 SCUBE1 CBX6 RIMBP3 NCAPH2 TTC28 UFD1 IFT27 MAPK12 CRYBB2 CLTCL1 DGCR2 EWSR1 PRODH H1-0 IL2RB MOV10L1 FBXO7 PACSIN2 MAPK1 EP300 CCT8L2 SSTR3 TPST2 ATP5MGL C22orf23 RABL2B CASTOR1 TRIOBP USP18 RSPH14 YWHAH TCN2 MB CCDC157 CDC45 PEX26 IGLL5 ATXN10 CHCHD10 GNAZ CCDC134 KCNJ4 TTLL12 CLDN5 SUN2 C1QTNF6 TRABD BCL2L13 NIPSNAP1 SYNGR1 GGT1 SELENOO RAB36 APOBEC3A_B PANX2 SULT4A1 PIM3 SEC14L2 APOBEC3D ARFGAP3 GP1BB CSF2RB PDGFB GGA1 LHFPL7 C22orf42 HSCB OR11H2 YDJC IGLL1 MYO18B CECR2 CIMIP4 CBY1 TANGO2 CERK GRAMD4 MLC1 ELFN2 SLC5A4 APOBEC3G TOM1 PNPLA5 GALR3 ZBED4 MGAT3 HDHD5 EIF4ENIF1 IL17REL HORMAD2 MCAT SLC16A8 AIFM3 SPECC1L RTN4R MEI1 OSM SREBF2

Column: 12859_2020_3846_MOESM5_ESM.csv--Gene
Caption: eight pipelines until the differential expression data were obtained (see Additional files 3, 4, **5**)  Additional file 5: Table S4. List of genes differentially expressed and relative Fold Changes identify by HISAT2-featureCounts-DESeq2 pipeline
Genes (425): GAL3ST1 PKDREJ SLC35E4 KLHL22 TUG1 PISD C22orf23 NEFH LIMK2 OSBP2 ARHGAP8 KIAA1671 UFD1 GGTLC1 MIOX MAPK1 MAPK11 GTPBP1 DDTL RPS19BP1 APOBEC3D OSM PLXNB2 RABL2A NDUFA6 SMDT1 RAC2 SYNGR1 PACSIN2 SYN3 PEX26 IL17RA GSC2 PATZ1 PPM1F TYMP C22orf15 BIK PARVB SACK1F MIEF1 RFPL2 APOL2 NFAM1 NUP50 XRCC6 VPREB3 SLC25A18 RTCB GNB1L CCDC116 TTC28 CCDC157 PIWIL3 POTEH SHISA8 MB EFCAB6 ELFN2 MRTFA ZBED4 ADM2 EP300 PDXP TUBA8 PIK3IP1 SSTR3 C22orf31 TCF20 JOSD1 PARVG OR11H12 PNPLA5 ZMAT5 RAB36 MMP11 CYP2D7 TOB2 RFPL1 HIRA POTEF TMPRSS6 KIAA0930 SMTN SHISAL1 PRR14L RNF215 AP1B1 DENND6B APOL3 HDAC10 SLC5A4 CSF2RB LGALS2 HMOX1 TANGO2 CDC45 NCF4 CDC42EP1 ACO2 INPP5J XBP1 SGSM3 MFNG ATP5MGL SMIM45 MAPK8IP2 IGLL5 MICAL3 ZNRF3 SULT4A1 CACNG2 PLA2G6 ARFGAP3 MCAT USP18 SLC25A17 CRELD2 RRP7A PHF21B DRG1 APOBEC3A_B PRAME PICK1 MED15 UPK3A TBX1 TMEM191B POTEG GAS2L1 SYCE3 ZDHHC8 SEC14L2 SCARF2 IL17REL GGTLC2 PPP6R2 SF3A1 SUN2 BRD1 FBLN1 TOM1 H1-0 SNAP29 MAFF WNT7B CCT8L2 CHADL MYO18B HSCB DDT CRYBA4 SDF2L1 WBP2NL UQCR10 MOV10L1 GUCD1 DNAL4 BPIFC MPST LARGE1 THAP7 ESS2 RHBDD3 RTL10 TRIOBP RIBC2 DCAF5 TUBGCP6 SMARCB1 C22orf42 CIMAP1B DUSP18 RTL6 APOBEC3B IL2RB BID PLA2G3 SERHL2 SERPIND1 CACNA1I TSPO ACR CBX7 GGT5 ASPHD2 SEPTIN5 CRYBB2 SPECC1L PPARA SCO2 SELENOM HDHD5 VPREB1 MEI1 ANKRD54 DMC1 KREMEN1 PVALB TCN2 TMEM191C EIF3D A4GALT DGCR2 MORC2 TBC1D10A GNAZ MCHR1 GALR3 SLC25A1 TRMU CRYBB3 TAFA5 TST DEPDC5 TTLL12 C1QTNF6 TIMP3 RIMBP3C DERL3 TRMT2A PNPLA3 RBX1 PANX2 COMT MTMR3 SEC14L4 DDX17 GTSE1 SLC5A1 MGAT3 CDPF1 RANBP1 CYB5R3 ADA2 P2RX6 RTN4R ARSA LRRC75B MAPK12 CELSR1 NAGA BCR TAB1 TRABD SIRAL2 KCTD17 EIF3L RPL3 EIF4ENIF1 SAMM50 POLR2F APOBEC3G CBX6 TTLL1 ZNF70 AIFM3 MPPED1 KLHDC7B SCUBE1 MYH9 RNF185 IFT27 GCAT LRRC74B DGCR6 TMEM184B GRK3 CYTH4 HIC2 MCM5 CPT1B CARD10 TNFRSF13C KCNJ4 NIPSNAP1 MICALL1 GGA1 MTFP1 LHFPL7 BCL2L13 PES1 SEC14L3 BAIAP2L2 RASD2 GRAMD4 POTEJ SEC14L6 YDJC TXN2 TPST2 CCDC134 UPB1 SMC1B ARVCF POTEM DESI1 PRODH FOXRED2 CABP7 CHEK2 APOBEC3C SEPTIN3 CLDN5 YWHAH RFPL3 APOL1 TNRC6B ISX CSDC2 ATF4 CASTOR1 PITPNB RANGAP1 LIF ATP6V1E1 ZNF74 RGL4 SLC2A11 EMID1 CSNK1E TOP3B PDGFB NPTXR PHETA2 ADSL SNRPD3 SNU13 GAB4 DGCR6L MLC1 L3MBTL2 UBE2L3 SEZ6L TFIP11 NCAPH2 SH3BP1 PI4KA TXNRD2 PIM3 CIMIP4 CLTCL1 SHANK3 OR11H2 CECR2 SGSM1 PRR5 CERK HPS4 POLDIP3 EWSR1 MN1 GSTT1 TOMM22 APOBEC3H IGLL1 RBFOX2 OR11H1 SBF1 PHF5A ZNF280A XPNPEP3 ASCC2 NOL12 PRR5-ARHGAP8 TBC1D22A LMF2 SREBF2 PMM1 ST13 SOX10 MRPL40 APOBEC3F ZC3H7B DRICH1 LGALS1 YPEL1 SELENOO ZNF280B TEF HORMAD2 POLR3H HMGXB4 APOL4 NF2 SUSD2 ENTHD1 GSTT4 KDELR3 THOC5 GGT1 CCDC117 ALG12 RSPH14 CBY1 C22orf39 FBXO7 LZTR1 SLC7A4 RASL10A FAM227A RIMBP3 TMEM121B ATXN10 BMS1 CRYBB1 RABL2B SLC16A8 ADORA2A CRKL CENPM APOL5 PPIL2 CABIN1 CHCHD10 GRAP2 SRRD XKR3 DGCR8 LOC391322 SFI1 APOL6 DNAJB7 APOBEC3A TTC38
